Paper: PMC4190574
Source: Rummagene, which extracts columns of genes from supplementary tables. Genes are given as human symbols even where the study used another organism, and not in the table's order.

Column: 12943_2014_1426_MOESM3_ESM.docx-0-CLINICAL-PATHOLOGIC_FEATURES
Caption: BRAF, for the Wnt pathway component CTNNB1, for the TGF-beta superfamily cytokine GDF15, for PIK**3**  Additional file 3: Satistical p-values corresponding to the correlation of CTC-gene expression with clinical and pathologic parameters of high-risk EC patients included in the study. (DOCX 22 KB)
Genes (14): BRAF CD44 CTNNB1 ETV5 GDF15 NOTCH1 PIK3CA RELA RUNX1 SNAI1 STS TGFB1 ZEB1 ZEB2
